Paper: PMC9768791
Gene lists read by software from the paper's tables and supplementary files (Rummagene). Names were converted to human gene symbols, whatever the organism studied; row order is not kept.

Column: 41586_2022_5531_MOESM4_ESM.xlsx-TCR_Sequences-Gene
Caption: HLAs and the targeted neoantigens and clonality of the targeted neoantigen (Extended Data Table **2**)  Full-length TCR sequences
Genes (34): ACE, BRPF1, CDADC1, CEBPZ, CILK1, CLSTN1, DDX23, ENOPH1, ETNK1, FCGRT, GALNT2, GPSM2, KBTBD3, MAN2A2, MED12L, MTHFR, NAALADL2, PAPSS1, PDS5B, PPP5C, PRCC, PREP, RASA3, ROM1, SDK1, SF3A1, STRADA, SVIL, TENM4, UAP1, UGGT2, USP34, VPS13B, WDFY3
